Paper: PMC10132446
Gene lists read by software from the paper's tables and supplementary files (Rummagene). Names were converted to human gene symbols, whatever the organism studied; row order is not kept.

Column: 12879_2023_8214_MOESM1_ESM.docx-0-Containment_and_closure_policies
Caption: vary in most study countries over the study period (see more in Supplementary Material **I**)  Additional file 1: Supplementary Material I. Supplementary Material II. Characteristics of survey responses in 17 G123 countries. Supplementary Material III. Crude daily mean daily number of contacts without censoring by setting and country
Genes (6): C2, C3, C4A, C5, C6, C7
